Paper: PMC4394890
Source: Rummagene, which extracts columns of genes from supplementary tables. Genes are given as human symbols even where the study used another organism, and not in the table's order.

Column: srep09653-s3.xls-miRNA-FFL-Gene
Caption: Supplementary InformationSupplementary Information
Genes (61): PLAU SLC5A3 AGTR1 ABCA1 SELE FGFR2 PURA HNRNPK MTAP SPRY1 KCNJ2 LRRFIP1 ADAMTS1 HSPA4 CDKN2A COL1A1 PLA2G4A LDLR TRPC4 PDCD4 FGB SLC6A4 CRP BDNF LIF FASLG NCAM1 PON1 HSPD1 HMGCR PTEN COL3A1 MMP9 COL1A2 BCL2 CXCL12 PSRC1 SOD2 AGT PRKCE SPRED1 HCN4 COL4A1 ACE2 NPPA IGF1 ADRB2 TPO VEGFA MED13 GNAI2 EFNA3 MCL1 PLAT MMP2 BTN2A1 ATP2A2 SMAD6 ITGA5 ENPP1 HCN2

Column: srep09653-s3.xls-miRNA-FFL-TF
Caption: Supplementary InformationSupplementary Information
Genes (146): SP1 STAT4 SOX5 HMGA1 NFIL3 NR2F2 NANOG TFAP2A FOXO3 NFATC1 EBF1 FOXJ2 MEF2A PHOX2A TCF12 EGR3 E2F1 EOMES PKNOX1 IRF1 TGIF1 POU5F1 ZNF148 RUNX2 JUN GATA2 BACH1 EPAS1 EGR1 PAX6 SP2 FOXM1 GLI3 E2F5 FOS SOX2 USF1 STAT2 ATF3 MECP2 ESR2 PPARA RFX5 TFAP2C SNAI1 HIF1A ARNT MYC GATA3 PBX3 ZNF263 NFKB1 E2F3 HOXA5 AHR LHX3 STAT6 STAT1 NFE2L1 GATA4 GABPA PBX1 RELA ZEB1 BHLHE40 IRF8 RUNX1 NFIC ATF2 FOSL1 YY1 ZBTB7A ZNF217 EGR2 NKX2-1 SATB1 HOXA9 MAZ MAX GLI2 MITF CUX1 SP3 MYB CEBPA ESR1 SOX4 TP53 TBP E2F6 NFIA NR2C2 HEY2 CARF ELF2 HSF1 STAT3 IKZF1 AR NFE2L2 NR3C1 ATF1 GATA6 FOXA1 MYBL2 SMAD4 CTCF JUND NR1H3 TAL1 FOSL2 ELF1 HNF4A RORA YBX1 FOXP3 ELK1 RBPJ E2F2 RXRB ETS1 NKX2-5 FLI1 NFYC NR5A2 TCF3 CLOCK NFYB ESRRA TCF7L2 CREB1 RUNX3 ZNF384 CDX2 CEBPB ETV4 ARID3A FOXE1 SP4 SMAD3 ELK4 FOXO4 MEIS1 POU2F1 ERG IRF4

Column: srep09653-s3.xls-TF-FFL-TF
Caption: Supplementary InformationSupplementary Information
Genes (88): HNF4A STAT1 USF2 CEBPB MYBL2 RFX5 SREBF1 MYC E2F1 E2F4 TFCP2 FOS NR2F2 CUX1 USF1 FLI1 YY1 CREB1 CEBPA JUND RELA BHLHE40 SMAD4 ETS1 STAT3 TCF7L2 NR6A1 AHR PAX5 PBX1 STAT5A NKX2-5 SMAD3 FOSL2 EBF1 ESR2 ZNF217 ZNF263 SPI1 NANOG NFYB NRF1 FOXM1 TCF12 CTCF GATA3 ATF2 ARID3A NFKB2 JUNB ARNT TFAP2C JUN ESR1 TCF4 TBP TCF3 BACH1 FOXO3 MAX RUNX3 E2F6 NR3C1 ELK1 GABPA GATA2 SP1 IRF1 GATA1 ZNF384 NFIC ELK4 XBP1 NKX2-1 NFKB1 ZBTB7A NFATC1 GLI1 POU2F1 EGR1 MAZ TFAP2A TP53 FOXA1 GATA4 SP4 IKZF1 ZEB1

Column: srep09653-s3.xls-TF-FFL-Gene
Caption: Supplementary InformationSupplementary Information
Genes (63): COL1A1 MMP2 MED13 PRKCE TRPC4 PECAM1 SLC5A3 ATP2A2 ADAMTS1 AGT EFNA3 FASLG BCL2 SMAD6 LDLR AGTR1 MMP9 NCAM1 PTEN FGB CXCL12 COL1A2 HCN2 ABCA1 SOD2 PDCD4 PLAT PURA LRRFIP1 CRP CYP4A11 PLA2G4A PSRC1 ADRB2 HCN4 PLAU SPRY1 CDKN2A LIF ITGA5 FGFR2 HMGCR ROS1 MCL1 ENPP1 BDNF SPRED1 GNB3 SLC6A4 HSPD1 TPO COL4A1 KCNJ2 IGF1 MTAP HSPA4 ACE2 AKT1 GNAI2 PON1 HNRNPK BTN2A1 VEGFA

Column: srep09653-s3.xls-composite-FFL-Gene
Caption: Supplementary InformationSupplementary Information
Genes (51): MTAP COL1A1 ABCA1 IGF1 LDLR HMGCR ADRB2 TPO PLAT SMAD6 SLC5A3 BTN2A1 ATP2A2 FGB KCNJ2 TRPC4 SOD2 GNAI2 FASLG COL4A1 FGFR2 SPRED1 PTEN BDNF PLA2G4A COL1A2 LRRFIP1 MCL1 MMP2 BCL2 PSRC1 AGTR1 SELE PDCD4 CXCL12 EFNA3 SPRY1 SLC6A4 ACE2 HSPA4 PURA MMP9 ADAMTS1 PECAM1 ITGA5 HSPD1 HCN4 VEGFA ENPP1 PRKCE CDKN2A

Column: srep09653-s3.xls-composite-FFL-TF
Caption: Supplementary InformationSupplementary Information
Genes (32): ESR1 CREB1 YY1 EBF1 FOSL2 SMAD3 NFATC1 EGR1 ZEB1 CEBPA GATA2 STAT3 MYB ZNF384 SPI1 SMAD4 MYC NKX2-1 TP53 RFX5 ZNF217 BHLHE40 ETS1 ARNT NR3C1 JUN E2F3 E2F1 IRF1 NFKB1 SP4 MYBL2

Column: srep09653-s3.xls-FBL-TF
Caption: Supplementary InformationSupplementary Information
Genes (50): CREB1 NRF1 ZNF217 BHLHE40 PBX3 RFX5 GABPA SP4 E2F1 EBF1 REST NFATC1 SPI1 TP73 SIX1 JUND SMAD3 NFIA TBP SMAD4 JUN MYC IRF4 YY1 ZNF384 MYBL2 MYCN NFKB1 STAT3 ETS1 E2F5 ESR1 CEBPB EGR1 NKX2-1 E2F3 ZEB2 MYB IRF1 ZEB1 ARNT TP63 CEBPA SRF MEF2A GATA2 TP53 HNF4G FOSL2 NR3C1

Column: srep09653-s2.xls-TF-target-TF
Caption: Supplementary InformationSupplementary Information
Genes (169): TP63 TAL1 PBX1 NFE2L2 POU2F1 NKX2-5 TFCP2 NFKB2 FOXA1 TCF7L2 FOSL1 SP2 E2F4 PAX5 JUND TFAP2A HIF1A SATB1 NFYB USF2 CREB1 SP1 JUN LHX3 EGR3 RFX5 NFYC FOXO3 NANOG NR3C1 GATA4 IKZF1 PKNOX1 MITF TGIF1 GABPA SMAD3 ATF2 MYC ETS1 ZEB2 SOX2 ESR2 MYB TCF4 ATF1 MAZ PBX3 SMAD4 HEY2 USF1 STAT1 MEF2A NFIA GATA2 NFIL3 RUNX2 STAT2 NR1H3 STAT4 ESR1 TFAP2C CLOCK NR2F2 CEBPB REST ELK4 GLI1 RUNX3 FOXE1 RORA GATA6 CEBPA ZNF263 HNF4G BHLHE40 IRF4 E2F6 MYBL2 CDX2 TCF3 E2F2 ARNT AHR GATA1 EPAS1 NFKB1 TP73 NFATC1 PHOX2A SOX4 ELK1 GLI3 EGR1 E2F5 SOX5 FOSL2 NR2C2 SP4 EGR2 FOS RELA EBF1 SPI1 STAT5A HSF1 GLI2 ETV4 HOXA5 FOXO4 NFE2L1 PPARA FOXJ2 RUNX1 ESRRA NR5A2 ELF2 IRF1 ZBTB7A SIX1 CTCF PAX6 CARF AR E2F1 XBP1 RXRB ARID3A HNF4A JUNB FLI1 HOXA9 STAT3 SNAI1 NRF1 SREBF1 TP53 SP3 TBP MEIS1 NFIC MAX ZNF384 GATA3 ERG CUX1 RBPJ HMGA1 IRF8 ATF3 FOXP3 E2F3 MECP2 YBX1 BACH1 YY1 ZNF217 ZEB1 NR6A1 TCF12 POU5F1 STAT6 NKX2-1 EOMES ZNF148 ELF1 FOXM1 MYCN SRF

Column: srep09653-s2.xls-TF-target-Target
Caption: Supplementary InformationSupplementary Information
Genes (66): PTEN MMP9 MTAP COL4A1 TPO SPRED1 ABCA1 NCAM1 ADRB2 SLC5A3 LDLR HNRNPK PLAU PLA2G4A PSRC1 BTN2A1 AKT1 SOD2 IGF1 HSPD1 FGFR2 PON1 HCN4 GNAI2 MMP2 LIF HMGCR AGTR1 BDNF SMAD6 CDKN2A ENPP1 TRPC4 COL1A2 FGB KCNJ2 PECAM1 BCL2 FASLG LRRFIP1 SPRY1 COL3A1 MCL1 ITGA5 PURA CXCL12 PLAT PDCD4 CYP4A11 ADAMTS1 AGT CRP ATP2A2 HCN2 NPPA HSPA4 PRKCE SELE ROS1 COL1A1 VEGFA MED13 ACE2 GNB3 EFNA3 SLC6A4

Column: srep09653-s2.xls-miRNA-target-Target
Caption: Supplementary InformationSupplementary Information
Genes (222): NANOG GATA2 NFE2L2 COL4A1 FOXO4 FOXP3 HSPD1 TP73 ATP2A2 FASLG MECP2 MAZ ETS1 ATF3 PTEN IRF4 STAT1 NFKB1 SP3 IKZF1 TAL1 HNF4A RELA CEBPA NFIA SPRY1 RUNX3 USF1 CDX2 IRF1 SLC6A4 TRPC4 POU2F1 SPI1 MYB E2F1 ZNF217 BTN2A1 MYBL2 FOSL2 CEBPB GABPA NFIL3 GLI3 RXRB FGB ROS1 STAT3 FOS NKX2-5 ZBTB7A NRF1 ZNF263 CXCL12 NPPA ELK4 REST ESRRA ARID3A PURA SNAI1 EGR1 BCL2 PKNOX1 PRKCE NFE2L1 E2F6 COL1A1 ESR2 ACE2 GNB3 SIX1 BACH1 PBX3 NKX2-1 ENPP1 RBPJ LDLR ATF2 STAT4 MYCN E2F2 JUND MMP2 SP4 E2F5 NCAM1 POU5F1 CREB1 SELE PLA2G4A EGR2 AGTR1 HCN2 FLI1 ABCA1 PLAU PSRC1 PHOX2A NFATC1 PON1 TP63 FOXM1 YY1 FOSL1 ESR1 CDKN2A SMAD4 MCL1 MED13 MITF CTCF MMP9 LRRFIP1 CLOCK SLC5A3 CRP PDCD4 PBX1 STAT6 ETV4 BDNF NR3C1 CYP4A11 SMAD3 SOX5 IRF8 GNAI2 AGT SOD2 HNF4G NR5A2 RUNX1 CARF ARNT BHLHE40 NR1H3 FOXO3 TFAP2C RFX5 AHR GLI2 GATA3 LIF EOMES MYC STAT2 ATF1 TCF7L2 MEF2A AR PPARA HEY2 TCF12 TFAP2A NFYB SMAD6 AKT1 FOXA1 HMGA1 ZEB1 RUNX2 HSF1 TBP E2F3 EBF1 ITGA5 VEGFA MEIS1 HNRNPK TGIF1 NFYC HMGCR TP53 HIF1A IGF1 PAX6 ELF2 GATA4 ZNF148 CUX1 SOX4 EFNA3 ADAMTS1 PECAM1 SATB1 HOXA9 EPAS1 COL1A2 RORA NR2F2 SP1 HSPA4 MTAP YBX1 PLAT TCF3 ZEB2 GATA6 SOX2 JUN FOXJ2 MAX HCN4 SP2 FOXE1 NR2C2 SRF KCNJ2 ERG TPO ADRB2 ELK1 ELF1 FGFR2 HOXA5 EGR3 ZNF384 LHX3 NFIC COL3A1 SPRED1
